Paper: PMC12006367
Source: Rummagene, which extracts columns of genes from supplementary tables. Genes are given as human symbols even where the study used another organism, and not in the table's order.

Column: 41537_2025_609_MOESM4_ESM.pdf-0-Genes
Genes (48): PPAT SYNE1 EGR4 ANKRD30BL CIDEC CHCHD4 RNF217 PDK3 GPR88 CHN2 GLRB SBF1 STK32C ATG16L1 GATAD2A TNFRSF14 FGF22 PPP2R5D ALDH2 TNNC2 COX5B HDDC2 PPM1N ZNF189 STX8 GRM4 ZNF324B EPB41 RGS9 PRRT3 UNC5A PTER STBD1 KLHDC3 NOS1 ETV5 TRAPPC5 PCDHB6 MYB ABCD2 FBXO15 MLC1 CBR3 BDH1 PRR13 GPR26 EPHX1 UBL5

Column: 41537_2025_609_MOESM4_ESM.pdf-1-IL12RB2
Genes (51): CDO1 TYRP1 LHX2 ROBO2 WDR33 EML6 TP53BP2 FGFR1OP2 KREMEN1 AMH SYNE2 CCDC85C TMEM81 TATDN1 SYT6 SPRY4 MAP2K5 ADRB2 MPPE1 SLC35A4 LDHC KLHL20 SH3GLB2 CH25H ZNF41 DACH1 VASH2 ITGB7 PHF10 ASB2 ARC GPNMB PFKP KCNC3 NDUFS6 RARB ASPDH CORO7 DAB2IP AKAP8 GGH MPPED1 NFIC SNTB2 NDUFAF4 GJA4 ARHGAP42 GXYLT2 TRIM2 TMEM100 BBLN

Column: 41537_2025_609_MOESM4_ESM.pdf-2-LGALS8
Genes (51): EIF3J CDC14A EDN1 SAT2 LMO2 AKR1C1 LDHB DACH2 ACOT13 CEP15 PGM1 SAP30 GCHFR PRRX1 SLC16A9 DMRT3 RTKN2 MECR EPHB3 FBXO48 WIPF3 TMEM120A HHIPL1 AMOT CCDC80 BIN3 SEMA6B USHBP1 CCL27 SAMD4A SLC6A7 PPEF1 KLK7 CNIH3 ALS2CL REXO2 TOMM22 RSAD1 NXT2 PI4K2A PSMB7 HDIP1 KCNA1 TMEM216 PLK1 KREMEN2 IMPA2 GMNN LPCAT4 WDR17 TLCD3A

Column: 41537_2025_609_MOESM4_ESM.pdf-3-TMEM74
Genes (51): FKBP1B POLR1A CHRNB1 TSPYL5 SFXN5 MPP7 MCM6 RAB13 HTR1E EGR3 TCHH RHOV CABP7 HRH1 UFC1 SH3GLB1 KCNJ11 MCTS1 STEAP2 TRAPPC9 TRPS1 CDH13 NAPA ECM1 NEK2 TSPAN6 FABP6 SLC4A4 FGF2 MT1B CRLF1 BCAS4 SIGIRR MANF VSTM1 SEH1L MOXD1 MYBL1 KIAA1614 CMYA5 SLC47A1 AKR7A2 ANGEL2 ZMYND8 EAF2 TAMALIN FAM111A CCDC39 L1TD1 AKR1C4 CHCHD10

Column: 41537_2025_609_MOESM4_ESM.pdf-4-ADPRHL1
Genes (51): KRT17 CACNG6 PLAG1 IGFBPL1 MCTP2 KIF12 C5orf58 SLC17A7 FGGY LHFPL5 GINS2 ITGAV KDM5B DUS1L PRELP FH ABHD12B FOLR2 SLC9A7 ATPAF1 HS3ST5 CHST15 DNAJC27 ZNRD2 GPR160 DNAJC19 VAT1L ELK1 PRR5 OAS1 SPRY2 FAM81A MRPS22 LMO7 EFHC1 MR1 SMIM43 KBTBD11 GSTM3 RHOQ LRRC66 LRRC23 MPND VWCE ITGA6 GPM6B SV2C PDLIM5 ETHE1 CLU BOLA3

Column: 41537_2025_609_MOESM4_ESM.pdf-5-SLC1A4
Genes (50): MUC20 NEDD9 MATK CHMP4A UNC13C ADISSP GSTM5 ISCA2 GPR146 FBXL15 RBMS1 NMI ATG5 TECR PPWD1 ALG8 ALDOC HSPB8 BTNL9 NUDT4 RNF128 NFIA ZKSCAN5 ADRA1B GLP2R TRMT11 OPHN1 RPS6KA5 RAB3D SYT2 MRPL39 TMEM196 HCN2 ZER1 BCL6B NKD2 DGKA PLCE1 SESN3 PWWP3B CD151 GPC5 DPY19L3 MYC ASAP2 PSMD12 NKAIN3 QPRT TESC PCDHB4

Column: 41537_2025_609_MOESM4_ESM.pdf-6-PSMC2
Genes (50): YJEFN3 CNTN6 PI4KA KCNS3 SLC36A1 SLC26A4 IL17RD GUK1 SOX9 C1orf54 PLEKHO1 S1PR1 ZNF423 AKR7A3 GNAQ LPP IFI6 STK17A SUB1 GREM1 ZDHHC23 NETO2 RGS14 COL5A2 FBXW7 ACTR3 CACNB1 CCDC77 NPFFR2 RYR1 FBXL18 RAB11FIP3 CDK2AP1 GARIN1B MT1G KRTAP10-10 HOMER1 SMARCD3 PRCP KCNG3 PTX3 RPH3AL CKB SH3BGRL ATRNL1 KDM3A ZNF592 LRRN2 ME1 IFNAR2

Column: 41537_2025_609_MOESM4_ESM.pdf-7-RBP1
Genes (51): MEIS3 PNLDC1 SCGB3A1 MMP28 ARHGEF26 IL33 ZFP1 ADAMTS19 HES5 LHX6 WDR4 RREB1 DYRK2 PAPLN SETMAR POLR3B WDSUB1 WDR86 BBS10 TMEM132D PCDH20 PLSCR4 KCNV1 S100A16 L2HGDH RAB40AL FABP5 FHOD1 LYN CA12 MAN1A1 MICA SKIC2 RTN2 GPR20 SCRN2 DENND4C RELB EPHX4 BANK1 TMEM88 TAC1 ORC6 ZMYND12 ANP32E ZSCAN5A C1QL1 TPBG LMO3 ZMYND10 PFDN1

Column: 41537_2025_609_MOESM4_ESM.pdf-8-NEK6
Genes (50): FZD2 STXBP6 PMM1 LYZL4 CDYL2 CDCA7 CIAO3 CPT1A GSTM1 ARPC3 EMP1 CREM MYLK2 KLHL29 CCDC110 SCN8A ZNF385D CCNE1 ZBBX USP3 ALDH1L1 IFIH1 ATOH7 CTXN3 NPHS1 PCTP MYCBPAP MTX3 COL24A1 LRRN3 YPEL5 CHST8 NXPH2 ZNF787 FERMT1 GAST CDH22 PLEKHG5 PDLIM7 HSD17B6 GLUD2 ELP3 RBM20 RSPH1 LDAF1 SEMA5A QTMAN TMEM70 UBE3B OR14I1

Column: 41537_2025_609_MOESM4_ESM.pdf-9-CCM2
Genes (50): IDH3A SCRG1 SLCO2A1 KNG1 TAPBP ADCY4 TMEM44 MT1X PLCH1 DNAJC8 SACS VCL TRIM17 CDHR3 NPR2 GCNT1 DUSP6 NAA30 CKMT2 STAT6 PITPNC1 HNRNPUL2 STON2 AP1S1 NDUFA8 SDHD PLAC9 DUSP2 DPYS ADIPOR1 RTN4RL2 GPR83 GYPE OSBPL3 HKDC1 MT1E SLC39A12 ENO1 METTL9 MED31 CNR1 SPTBN5 HERC6 CORT CD6 HSD17B14 GALM PPP2R2A GDF11 VWA3A

Column: 41537_2025_609_MOESM4_ESM.pdf-10-RAP1GAP
Genes (48): PCDH17 MED9 PDE7A FAM167A ALG3 TFDP2 NFATC2IP CDH11 ABCC12 GGN GPR143 MRPS18A GALNT1 FZD1 RHOF ECPAS GSTO1 MYO5B GDF7 TMEM45B CNNM1 CRB1 TMEM43 FBXO40 SLC19A1 RRP12 NME4 ENTREP3 CYP26A1 TBR1 NPPB WIF1 SOAT1 TTLL11 ACO2 WWC1 ADAMTSL2 XPOT VXN PTPRZ1 FOXF2 ABCC9 RGS10 MXRA7 SHMT2 DOC2B RGN ZMAT2

Column: 41537_2025_609_MOESM4_ESM.pdf-11-MYPOP
Genes (50): LRRC14 DNAL1 CRHBP MDK LRRC2 NLRX1 CABP1 CLEC18B DRC9 CAP1 ADAMTS9 METTL1 OAZ3 ATP2C2 ADAD2 TCTA ADORA2B SLC4A11 KCNQ5 HES6 PDK2 HSPB6 SPR SSC5D S100A6 HSD11B2 PHF23 GPR22 ZMPSTE24 FTL ADI1 HBQ1 NIP7 CENPF AOC2 MGAT4C RASGRF2 ENTPD1 PSMC3 CRYBB1 CISD3 ACR ATP6V1E2 CD63 LCE3C LIPC FZD8 ST3GAL2 ONECUT2 AKR7L

Column: 41537_2025_609_MOESM4_ESM.pdf-12-KCNH7
Genes (51): C6orf141 IQSEC1 MAD1L1 GBE1 FOXS1 AIRE ECHS1 CAMK1D STXBP5 GUCY1A2 KCNN1 SH3BGRL3 ANKRD28 FGD5 KCNS1 OSR1 NEUROD6 CYB5B TSLIG3C LY96 PCDH8 ABHD15 HS3ST2 CDKN2C PCDHA11 ANXA4 IGF2BP3 MSI2 TTC12 RLIG1 CHST11 SOX5 PROCA1 TEKT4 ZNF671 ITGA8 CAMTA2 ATP13A3 OLFM2 STAC2 EMID1 FOSL2 CCKBR FREM3 SCGN CACNA1H FAT3 SEMA3A RGS2 OPRK1 CD58

Column: 41537_2025_609_MOESM4_ESM.pdf-13-ADRA1A
Genes (48): CD59 MADCAM1 GALNTL5 S100Z DNAJC2 CBLN2 TIPE3 GLI3 TC2N ARHGAP31 PSMB10 ERICH1 PCDHGA11 OVOL2 DIAPH3 NOB1 CA5A PDE10A SLC7A11 HEY1 GRIN2C TG METAP1 VSTM2B MERTK NTHL1 ITGB1BP1 UNC93B1 AK4 HHAT NQO1 MYOM2 DDAH1 CTSZ ADAMTS3 C1QL3 MCHR1 ATP8B1 NUDT14 SPATA1 FEZF2 SBSN FAM78A ENO3 OAF RAB31 MFGE8 NDUFS3

Column: 41537_2025_609_MOESM4_ESM.pdf-14-RRP7A
Genes (6): CLDN10 E2F1 ENDOU PARD6A CXCL12 BCAN

Column: 41537_2025_609_MOESM4_ESM.pdf-16-SYT13
Genes (50): PNMA5 PRDM2 NOVA1 SNAP25 SMIM43 LRFN2 CHML GFOD2 BEND5 MYO15A FAM162B HTR2A STX1A COL12A1 RASSF5 MAP2K4 TPST2 MEF2C NPM2 HDAC9 GABRG2 MDGA2 SYNPO2 MAL2 LCN15 SV2B PRSS16 IPCEF1 PKDCC DNM1 OLFM1 MKX PPM1L RFTN1 LRRK1 TMX4 SRGAP3 GABBR2 GALNT9 CAPS2 EPHA3 YWHAG ANO5 SLC30A3 ABCC12 PNMA3 UBE2QL1 ARMC8 RHEBL1 PLEKHG5

Column: 41537_2025_609_MOESM4_ESM.pdf-16-OXER1
Genes (50): KCNN3 CXCR4 PLCB2 TPT1 MSI2 CH25H OTOF NCAPD2 SLC7A11 PLAAT4 APH1B SNCAIP MT1F LACTB2 RERGL PPP1R1B MCM3 DCN PHYHD1 TAC1 HEYL MT1B MFAP3L INTU MTAP PPARA LY96 ZNF507 CLEC3B COL9A1 H2AX GDF11 TMEM74 GNG11 PIR GTF2H5 RPS3A PEG10 BTG1 HLCS ZBTB43 CNST PAX6 NKAIN3 TEKT4 NKAIN4 RSAD2 IQCK C12orf75 LCA5

Column: 41537_2025_609_MOESM4_ESM.pdf-17-TTC12
Genes (48): PDYN SAP30 SMARCD3 TNS1 CYBRD1 SH3GLB1 PTN NEB MYO1F TSPAN6 GBP2 VEGFC COPZ2 MDK ELF2 MBD2 FKBP14 SLC44A2 APIP CDC14A AKR7L PLTP MAGOHB SREBF1 DIP2A MERTK UBL3 USP51 POU3F4 PIK3R2 VEGFA NPY CRABP1 BCO2 GNG12 MYL12A RNF7 PSAT1 B3GAT2 RAB3IP BCL11B C11orf96 HES5 OPN4 HERC5 SHB IGF2BP3 SIGIRR

Column: 41537_2025_609_MOESM4_ESM.pdf-18-ALDH1L1
Genes (49): FBXO15 NMB IGFBPL1 NIBAN2 ITGAV DENND4C NPC2 NFATC3 PNPLA4 PBX3 TTR LRRC23 IL17RD TMEM91 GNG7 BAG3 PABPC1 ADI1 RPS24 RYR3 AKAP1 TNIK HKDC1 BSPRY RPS6KA5 GBP3 SULT1C4 MMP28 RPL27A NTSR2 CCL2 TECTA LMO2 SERF2 DRC11 GCSH ERBB2 HERC3 CD58 RYR1 ANGPTL1 FGFR3 GTPBP1 SLC44A3 STOM IL15 FAU PDE9A EBF1

Column: 41537_2025_609_MOESM4_ESM.pdf-19-LSM7
Genes (49): TUBA1C NHLRC2 C11orf71 ALG8 ZFP3 ZFP36L1 CXCL2 GRM4 MT1M TTLL11 CORT EFNA2 S100Z NUCB2 RGS8 SOX2 PCDHGA11 CYP4V2 SLITRK6 S100A16 GPC5 FTL PSMB10 SNTA1 RPS19 ATP10D FAM107A GPRC5C TOB1 PPP2R5C MLF1 RPL6 SCG2 WDSUB1 ZSCAN30 DPH5 PLEKHO2 PAFAH1B3 CHD1L MT1E SPATA13 ADRA2C MSN TRPS1 ATPAF1 MCMBP BDH2 BEND7 ENKUR

Column: 41537_2025_609_MOESM4_ESM.pdf-20-STRN
Genes (49): ABCA1 LIX1 SERP1 ZNF395 RPS13 NTRK2 ARL13B CHST11 CLEC18B SELENBP1 SIGLEC11 RPS10 GUCY1A2 DIO3 ARAP2 MICB CD99 MLC1 RPS20 NPL LCTL IL6ST ANO2 NPB NWD1 PAPLN PNP YAP1 FKBP5 EZR XKR8 PON2 RPS6KB2 GEM DOCK11 GFRA1 COCH RINL NRN1L PTTG1IP BBX PDLIM5 GSTM3 DLC1 TMOD3 CNTLN CARHSP1 KCNK2 MT2A

Column: 41537_2025_609_MOESM4_ESM.pdf-21-USP3
Genes (50): ZNF714 DUSP23 PPIB RPLP0 MFAP4 HTRA3 SDS BTN3A2 TENT5A RHOQ CXCL12 TMPRSS5 CNTNAP3 SPATA1 INSYN2A VIM APOE CDHR1 SAMD9L BBIP1 FBL PHB1 KCNE4 GLI3 RPLP1 ID4 SALL2 WWC1 GNAL KANK1 IFNAR2 RESP18 AQP5 NFIA SLCO1C1 APOM FAM171A1 GRAMD1C CCDC85C MT1X CACNA1E CCDC77 RGS2 ANXA5 WWTR1 RPL4 SORBS1 ANKRD18A SBF2 CD59

Column: 41537_2025_609_MOESM4_ESM.pdf-22-SSC5D
Genes (51): ITGB8 CIAO2A DHRS3 TAGLN2 PELI1 ZNRF3 RHOC FERMT2 GSTM2 IRAG1 HAT1 KLHL13 PCDHGC3 HEBP2 RPSA PHLDB3 B2M ALCAM PLEKHA4 ANKRD45 ATP6V0E1 STXBP4 PON3 MXRA8 GMNN PPP1R1A PDE10A ALB SNTB1 S100A10 C1orf54 ERC1 NSMCE4A RAB13 TIMP1 SLC4A11 CALN1 RPS6KA2 CCDC8 CFLAR SYT6 PLBD1 HEY2 FOXO1 EFEMP1 SCIN TBL1Y NENF MYOM1 BTN2A2 TBL1X
